Paper: PMC10856542
Source: Rummagene, which extracts columns of genes from supplementary tables. Genes are given as human symbols even where the study used another organism, and not in the table's order.

Column: jcm-13-00656.nxml-Table_3-Gene
Genes (11): BRD8, CACNA1I, CDAN1, CELSR1, EYS, FBXO9, LDB2, LNPK, MSTO1, PDCD11, SLC6A9
